Gene lists read by software from the paper's tables and supplementary files (Rummagene). Names were converted to human gene symbols, whatever the organism studied; row order is not kept.

Genes (29): LIF, IL1RN, CXCL10, CCL3, IL6, VEGFA, KITLG, IL10, CCL11, IL5, CCL5, IL7, IL18, CCL2, HGF, IL13, IL3, IL4, IL9, TNF, CCL27, TNFSF10, CCL4, IL2, CCL7, CXCL9, MIF, IL15, IL17A
Column: DataSheet3.xlsx-Mann-Whitney-Benjamini-Hochberg_False_Discovery_Rate_Correction

Paper: PMC13669159
